Source: Rummagene, which extracts columns of genes from supplementary tables. Genes are given as human symbols even where the study used another organism, and not in the table's order.

Genes (6): ANKRD17, PGK1, VEGFA, CCSER2, SYMPK, GUSB
Column: 41598_2024_Article_77126.nxml-Table_1-Gene

Genes (9): CCSER2, HPRT1, ANKRD17, GUSB, GAPDH, B2M, SYMPK, ACTB, PGK1
Column: 41598_2024_Article_77126.nxml-Table_3-LIVER; 41598_2024_Article_77126.nxml-Table_3-Unnamed_4; 41598_2024_Article_77126.nxml-Table_3-Unnamed_7

Paper: PMC11531515
